Gene lists read by software from the paper's tables and supplementary files (Rummagene). Names were converted to human gene symbols, whatever the organism studied; row order is not kept.

Genes (7): NQO1, HPRT1, G6PD, G6PC1, SELENOP, GCLC, HMOX1
Column: FEB4-14-1230.nxml-Table_1-Target

Paper: PMC11301269
